Paper: PMC3571422
Gene lists read by software from the paper's tables and supplementary files (Rummagene). Names were converted to human gene symbols, whatever the organism studied; row order is not kept.

Column: gmb-35-904.nxml--Gene
Caption: Interestingly, eight new alleles could be identified in the Neanderthal and/or in Desinova genomes (**Table 2**)  New alleles identified in the Neanderthal and/or Denisova genomes1CD1CCLIP2COL28A1JDP2KAZALD1KCNJ5SPARCL1ZNF772
Genes (8): CD1C CLIP2 COL28A1 JDP2 KAZALD1 KCNJ5 SPARCL1 ZNF772
